Paper: PMC3983164
Source: Rummagene, which extracts columns of genes from supplementary tables. Genes are given as human symbols even where the study used another organism, and not in the table's order.

Column: pone.0094390.s002.xlsx-Sheet1-Unnamed_4
Caption: −2, of which 205 (60.83%) were down-regulated and 132 (39.17%) were up-regulated (Figure 1A, **Table S1**)  ACDMPV lung microarray analysis: List of deregulated genes (adjusted p value <0.05, fold change> / = 2 or </ = - 2). (XLSX)  Click here for additional data file
Genes (323): ABHD5, ABL1, ACKR1, ACOX2, ACP5, ACSL1, ADAM19, AHSA1, AKR1B1, ALDH7A1, ALDOA, ALOX5AP, ANGPTL2, ANGPTL4, ANKRD37, ANPEP, ANTXR1, ANXA1, APBB1IP, APLNR, APOE, APPBP2, AQP9, ARHGAP33, ARHGAP9, ATP6V0C, ATP6V1B2, AUTS2, BASP1, BCHE, BRAT1, C1QA, C1QB, C1QC, C1QTNF6, C1orf162, C1orf54, C5AR1, CA1, CAVIN3, CCDC106, CCDC34, CCL20, CCL3, CCM2L, CCR1, CD163, CD248, CD300A, CD300LF, CD34, CD37, CD48, CD53, CD68, CD74, CD79B, CD83, CD99L2, CDC42EP5, CDCA7, CDH11, CDH2, CEACAM6, CHI3L2, CLIP3, COL15A1, COL16A1, COL18A1, COL1A1, COL1A2, COL4A5, COL5A1, COL5A2, COL6A1, COL6A2, CRYAB, CSTB, CTSA, CTSD, CTSS, CTSZ, CUEDC1, CXCL5, CXCR4, CYBA, CYBB, CYP27A1, DBN1, DCSTAMP, DEFB1, DENND2A, DENND2D, DEPP1, DMAC1, DNAJA4, DNAJB1, DNAJC3, EBF1, EFEMP2, EGFLAM, ENO2, ESM1, ETV5, EVL, F2RL3, FAM43A, FBLN2, FBN2, FBP1, FCER1G, FCN3, FERMT3, FGG, FGR, FHL5, FKBP4, FLRT2, FOLR3, FOXC1, FPR1, FSCN1, FYB1, G0S2, G6PD, GABARAPL1, GADD45B, GALNT16, GAMT, GARRE1, GBA1, GLA, GLDN, GLRX, GNA15, GNG11, GPNMB, GPX7, GRB2, GRINA, GRN, H1-0, HBD, HCK, HCST, HES4, HEYL, HFE, HILPDA, HK3, HLA-A, HLA-DQB1, HLA-DRB3, HLA-F, HOXB5, HOXC6, HS3ST3A1, HSP90AB1, IER5, IFI30, IGDCC4, IGFBP3, IGFBP5, IGLL1, IL18RAP, IL1B, IL32, IL7R, IRAK3, IRF8, ITGAM, ITGAX, ITGB2, ITM2C, KLF4, KLHDC3, KLHL22, KLHL3, KYNU, LACTB, LAPTM5, LAT2, LCP1, LGALS9, LHX6, LILRB4, LPXN, LRP3, LRRC17, LYN, M6PR, MAGED1, MALL, MAP3K7CL, MAP3K8, MARCKSL1, MARCO, MATN2, MCEMP1, MDK, MEF2C, MEOX1, METRNL, MFAP2, MKNK1, MMP23B, MPP1, MS4A14, MS4A4A, MS4A6E, MS4A7, MSR1, MT1M, MXD1, MYL6B, MYO1G, NAMPT, NCF4, NDN, NEU1, NKG7, NLRP3, NOS3, NREP, NSG1, OLFML1, OLR1, ORM1, OSCAR, P2RX4, P2RX7, P4HA1, PARVG, PDE7B, PFKFB3, PGAP3, PGD, PHLDB1, PI3, PIEZO2, PIGQ, PLAC9, PLAUR, PLEKHG4, PLIN2, PLSCR3, PODN, PRAM1, PRSS23, PSMB9, PTPN6, PXDN, PYGL, RAB23, RAB40B, RAC2, RASL11B, RBP1, RILPL2, RIPOR2, RMDN3, RNF130, RRAGD, S1PR4, SASH3, SCARB1, SCNN1G, SERPINA1, SH3PXD2A, SIGLEC10, SIRPA, SKP2, SLA, SLAMF8, SLC25A37, SLC2A1, SLC31A2, SLC43A3, SLC44A2, SLC7A7, SLCO4A1, SNCAIP, SNX10, SOD2, SOX11, SOX18, SP140, SPECC1L, SPI1, SPR, SPRY1, SQOR, STX11, STXBP2, TALDO1, TBXAS1, TCEA2, TCIRG1, TGM2, THRA, THY1, TLR4, TMEM140, TMEM88, TMEM98, TNFAIP3, TNS1, TPP1, TREM1, TRIOBP, TRO, TRPV2, TSPO, TTLL4, TUBB2B, TYROBP, UCP2, VGLL4, VNN2, VSIG4, XXYLT1, ZC3H12A, ZNF467

Column: pone.0094390.s009.xlsx-Sheet1-Table_S8_GO_terms_associated_with_genes_similarly_altered_in_both_ACDMPV_lungs_and_Foxf1_-_lungs
Caption: ACDMPV patients and P0.5 Foxf1 +/− pups and identified fourteen intersecting genes (Figure 5; **Table S8**)  GO terms associated with genes similarly altered in both ACDMPV lungs and Foxf1 +/− lungs. (XLSX)  Click here for additional data file
Genes (14): CAVIN3, COL15A1, COL18A1, COL6A2, ESM1, FSCN1, GRINA, IGFBP3, IL1B, MALL, MATN2, NOS3, RASL11B, SIRPA
